Source: Rummagene, which extracts columns of genes from supplementary tables. Genes are given as human symbols even where the study used another organism, and not in the table's order.

Genes (11): ATP5PF DIO2 DIO3 F10 F11 F2 F3 F5 F7 F8 F9
Column: dddt-15-4195.nxml--Compounds_Codes
Caption: SP (−88.10 Kcal mol−1) was significantly higher compared to XP (−20.81 Kcal mol−1) docking (**Table 4**)  SP and XP Glide Scores for the Best Docked Compounds/Protein Complexes with MM/GBSA Binding Energy CalculationsLigandColchicineF6F7F11

Paper: PMC8502543
